Paper: PMC10798933
Gene lists read by software from the paper's tables and supplementary files (Rummagene). Names were converted to human gene symbols, whatever the organism studied; row order is not kept.

Column: 10753_2023_1919_MOESM3_ESM.xlsx-sample-特有-Gene_name
Genes (230): ACIN1, ACO2, ACTN1, ACTN4, AHNAK, AKAP12, ANXA1, ANXA2, ANXA4, ANXA5, AP1S1, API5, APMAP, ATP2A2, ATP5F1A, ATP5F1B, BASP1, BCAP31, BCLAF1, BNIP3L, C11orf98, CALR, CALU, CANX, CAP1, CAPRIN1, CAV1, CCT2, CCT3, CCT4, CCT8, CD44, CDC37, CKAP4, COX4I1, CS, CSDE1, CSE1L, CTNNA1, CYB5R3, CYRIB, DBN1, DDRGK1, DDX17, DDX21, DDX39B, DHX15, DHX9, DIABLO, DYNC1I2, EEF1D, EEF2, EIF2S2, ENO1, EPB41L2, ERAP1, ERO1A, ESYT1, EZR, FASN, FLNA, FLNB, FLOT1, GANAB, GAPDH, GLS, GNAI2, GNAS, H1-4, H3-4, H4C1, HLA-C, HM13, HMGA1, HMOX1, HNRNPK, HNRNPU, HNRNPUL1, HSP90AA1, HSP90B1, HSPA1B, HSPA1L, HSPA5, HSPA8, HSPA9, HSPD1, HTATSF1, HYOU1, ICAM1, IKBIP, ILF2, ILF3, IMMT, ITGB1, KARS1, KHSRP, KPNA2, KPNB1, KTN1, LDHB, LMNA, LMNB1, LMNB2, LRPPRC, LTV1, MACROH2A1, MAP4, MAPRE1, MARCKS, MARCKSL1, MAT2A, MATR3, MCM7, METAP2, MFAP1, MLEC, MRPL2, MSN, MTHFD1, MYH6, MYOF, NACA, NCEH1, NDUFS3, NHERF1, NMT1, NONO, NPEPPS, NPM1, NSF, NUCLEOLIN, NUP93, OSBPL8, P4HB, PCBP2, PCNA, PDCD6IP, PDIA3, PDIA4, PDIA6, PGAM5, PGD, PGK1, PKM, PLIN3, PLOD3, PLP2, PPAN, PPL, PPP2R1A, PRKCSH, PRSS1, PSMA1, PSMD2, PSMD7, PXDN, RAB11B, RAB1B, RAB7A, RBM25, RCC2, RPL12, RPL14, RPL17, RPL18, RPL23A, RPL24, RPL31, RPL35, RPL36, RPL4, RPL7, RPN1, RPS15, RPS15A, RPS3, RRBP1, RTN4, SART1, SCAMP3, SEC22B, SEPTIN9, SETSIP, SF3B1, SF3B2, SHMT2, SLC3A2, SLC7A5, SMC1A, SND1, SNRPD1, SON, SPTAN1, SPTBN1, SPTLC1, SRRM2, SRSF2, SRSF6, SSB, SSR4, SURF6, SYNCRIP, TGM2, THRAP3, TKT, TMED10, TMEM109, TMPO, TMX1, TPM1, TPM3, TRIM28, TUBA1C, TUBB, TUBB4B, TUFM, UBA1, UBA52, USO1, VAPB, VARS1, VCL, VPS35, XRCC6, YARS1, YBX1, YWHAG, YWHAH, YWHAQ, YWHAZ
